Paper: PMC8416976
Source: Rummagene, which extracts columns of genes from supplementary tables. Genes are given as human symbols even where the study used another organism, and not in the table's order.

Column: fgene-12-725259.nxml--Gene_OMIM_ID
Genes (16): ABCC8, AMPD1, CD19, GCDH, HSD17B10, IL10RA, KRAS, LHX3, MYH7, NAA10, SCN5A, SLC37A4, SLC9A6, UPB1, VWF, WT1
